Paper: PMC9732310
Gene lists read by software from the paper's tables and supplementary files (Rummagene). Names were converted to human gene symbols, whatever the organism studied; row order is not kept.

Column: 41467_2022_Article_35334.pdf-15-DEPDC5
Genes (6): WDR59 WDR24 SEC13 NPRL2 DEPDC5 RPTOR

Column: 41467_2022_Article_35334.pdf-22-Unnamed_1; 41467_2022_35334_MOESM6_ESM.xlsx-Fig_5d_Upper-Unnamed_8; 41467_2022_35334_MOESM6_ESM.xlsx-Fig_5d_Lower-Unnamed_9
Genes (6): PFKM GPI HK2 LDHA PKM SLC2A1

Column: 41467_2022_Article_35334.pdf-22-Unnamed_4; 41467_2022_Article_35334.pdf-22-Unnamed_7
Genes (5): HK2 PKM GPI SLC2A1 PFKM

Column: 41467_2022_Article_35334.pdf-26--S6K1
Genes (5): RPS6KB1 SLC2A1 RPTOR PKM HK2
